Gene lists read by software from the paper's tables and supplementary files (Rummagene). Names were converted to human gene symbols, whatever the organism studied; row order is not kept.

Genes (5): FABP1, HAVCR1, MIOX, IL18, LCN2
Column: sfaa020.nxml--Biomarker
Caption: the most widely used urine/serum biomarkers with proven correlation to AKI are presented in **Table 2**  Common biomarkers that can be used for diagnosis of AKINGALKIM-1NAGIL-18Cystatin CSerum cystatin C: used to estimate GFR, increases when GFR is reducedL-FABPMIOX

Paper: PMC7467591
